Gene lists read by software from the paper's tables and supplementary files (Rummagene). Names were converted to human gene symbols, whatever the organism studied; row order is not kept.

Genes (12): LDHA BAX PKM LGALS4 GAPDH BCL2 SLC2A1 CASP9 CASP3 MYC HK2 CTNNB1
Column: ol-29-03-14873.nxml-Table_I-Gene

Genes (175): KPNA2 RAB27A SLC26A3 SNRPD2 JCHAIN PTPRH KIAA0513 RPL8 AHCY CEACAM7 NONO ATIC GGH RPS10 MGLL GNA11 MEST MCM7 PCLAF CD19 SSBP1 TSPAN7 CA4 EBNA1BP2 ACADS ITPKA S100A11 MCM6 CRAT MCM2 DNAJC2 HMGCS2 RCN1 STAB1 NPM1 CKAP5 SELENBP1 SCNN1B TMEM97 RPN2 NUP205 S100P AOC1 BMP2 RPS19 HSPE1 FCGBP CBFB PAICS UGT2B15 PABPC1 HSD11B2 KRT18 CSE1L CTSG PYY CYP3A4 MT1H TGFBI HSD17B2 LTK PSMA1 GPA33 FLNC FCER2 GPER1 EDN2 MT1X SND1 SLC26A2 PUM3 TGIF1 SORD CCT4 CRIPTO CCT5 CD46 UCHL3 SLC6A8 CTSH SLC1A5 UGT1A10 ANPEP RFC4 IRAK1 LGALS2 FABP1 CKS1B SLC12A2 GNAO1 SSB CKS2 SET CCT3 MT1G RPS2 HSD3B2 SLC9A1 CKB LDHB MEP1A EYA2 PLCD1 MT2A IL1R2 RPS17 SPARC IFITM1 SNRPF EBI3 IGLL5 GCG SQLE MRPL3 CES2 SECTM1 ODC1 C8G NUCLEOLIN NDN CA7 SOX9 PSD MYLK SERPINB5 MAOA CHGA GPT EMG1 NME1 PCNA SNRPB PCSK2 RPL12 NR3C2 FBL FBLN1 GZMM MT1E PCK1 IMPDH2 CDC25B CDKN3 NOLC1 GUCA2A POLD2 EIF2S2 CD14 HSP90AB1 CCNB1 RPS5 FUCA1 CA2 CD79A C2 PRDX4 GPX2 EDN3 HMOX1 NAP1L1 CCT6A GUCA2B CLDN5 HSPH1 PIGR P2RX4 LGALS4 TRAP1 HSPD1 COMT MALL CTPS1 ACAA2 SRPK1 COL1A2
Column: Supplementary_Data1.xlsx-Sheet1-Table_SI_List_of_175_differentially_expressed_genes_in_colorectal_cancer_samples

Paper: PMC11726281
